Paper: PMC12988229
Gene lists read by software from the paper's tables and supplementary files (Rummagene). Names were converted to human gene symbols, whatever the organism studied; row order is not kept.

Column: 44321_2026_375_MOESM3_ESM.xlsx-PCa_subtype_DEGs-Unnamed_1
Genes (92): ABCC4, ABHD2, ACACA, ACADSB, ACP3, AKAP9, ALDH6A1, AMD1, ANKZF1, APLN, AR, ARFGEF3, ARHGEF26, ARL1, ATL3, ATOSA, BNIP3, C1QTNF3, CAB39L, CAMKK2, CDK19, CDYL2, CENPN, CHPT1, CROT, DHRS2, DNAJC19, ELL2, FAM162A, FASN, FBXL17, FECH, FKBP5, FOXA1, FYRD1, GREB1, GTF3C6, HEBP2, HERC3, HOMER2, HPGD, IVD, KDM6A, KLK2, KLK3, KLK4, LIMS1, LYPLAL1, MAOA, MBOAT2, MCCC2, MIOS, MPC2, MYO6, NCAM2, NDUFB4, NEDD4L, NFIX, NKX3-1, OGT, PEX10, PLEKHH1, PLPP1, PLPP5, PPP3CA, PRKACB, PRKD1, RASSF3, SIRAL2, SLC25A33, SLC30A4, SLC43A1, SLC45A3, SPATA13, SPON2, STEAP1, STEAP2, STK36, TBCEL, TMEM134, TMPRSS2, TP53INP1, TSC22D3, TTC6, UAP1, UBL3, ULK3, ZBTB10, ZBTB45, ZBTB7B, ZNF331, ZNF614
